Paper: PMC12809574
Gene lists read by software from the paper's tables and supplementary files (Rummagene). Names were converted to human gene symbols, whatever the organism studied; row order is not kept.

Column: ao5c10968_si_001.pdf-0-Official_gene_symbol
Genes (67): ANP32A, NT5C2, AFAP1L2, ACAT1, ACTN2, ACBD6, ACTN4, HMGCS2, HIBCH, OGFOD3, ACAA2, ACTL6A, ARPC2, CNP, ACTN1, ACBD7, NT5C3B, HPD, ABI1, ACP2, OGFOD1, ACAA1, ADI1, ACO2, DECR1, NT5DC1, DCPH1, ARPC3, ACP1, HACL1, ARPC5, AHSA1, PTS, HMGCS1, AKAP1, ANP32B, OXCT1, ACTC1, ARPC4, AKAP12, ABRACL, ARPC1B, PAPSS1, ACAT2, AACS, XRN1, ARPC5L, XRN2, ALCAM, NT5C1B, AKAP9, ACBD3, GBE1, ABAT, ATIC, PGLS, NT5DC2, HIBADH, AKAP8L, ACTG1, ANP32E, ARPC1A, BDH2, BPNT1, ACO1, HAAO, HMGCL

Column: ao5c10968_si_001.pdf-1-ACAD9
Genes (71): ANPEP, ALDH5A1, AKT1, AMPD2, AARSD1, ADH1C, AP1B1, AKTIP, AP3M1, AP2B1, ALDH1A1, ACSL1, ADSS2, AK2, ARFGAP2, ACADL, ARFIP1, AHCY, AEBP1, AP2S1, ALDH18A1, ARF1, ADPGK, ACADSB, ACOT9, AHCYL1, ALDH1A2, AOAH, ADAM10, AP2M1, ACSS3, ADA, ACAN, ALDH3B2, ARF4, ALDH6A1, ALDH7A1, ADH4, ADRM1, ADD3, ADGRL2, MAPDA, AFG3L2, ACOX1, AP3B1, AFDN, ACOX2, APRT, APMAP, AK1, ACSBG2, ACYP1, ADGRL3, APPL2, ALDH2, AHNAK2, ALDH1A3, ADPRS, AP2A2, AP1G1, AARS1, AGRN, ADD1, APEH, ARL3, ADSL, AK3, ALB, ACSL5, ADK, AAMDC

Column: ao5c10968_si_001.pdf-2-ALDH9A1
Genes (62): ALAD, ANK3, APOA1, ASF1A, NAGA, ALDOA, ANXA4, AGPS, ANLN, AGT, ANK1, A2ML1, AKR1A1, AGR2, A2M, AKR1D1, AIMP2, ANXA8L1, ALDOB, ANXA6, AGL, AIMP1, ANXA11, AHSG, NAXE, AKR1B10, AOC3, ANKRD17, AMACR, NPEPL1, AKR1B1, ANXA5, ANXA2, AKR1E2, FUCA2, APLP2, ANXA7, AASS, ANKRD13A, ACE, A1CF, APIP, AMT, AKR7A2, ANXA1, APP, AMDHD2, ALDOC, AIFM1, ACY1, ALYREF, APOB, AMBP, NPEPPS, APOA4, ATOX1, APOC3, AFP, FUCA1, APOH, AAMP, AOC1

Column: ao5c10968_si_001.pdf-3-AIFM2
Genes (64): AGA, BZW2, ATP2A2, ABCF2, ATP6V1H, ATP1A1, BTF3L4, AIDA, ASL, RNPEP, ATG3, ATP5IF1, ASRGL1, ATP6V1G1, NARS1, ATP6V1E1, ATP5F1E, ATP5PF, ATP5F1C, ARMH3, RARS1, ATP6V1A, ARSB, ARCN1, ATP5F1B, AXL, BZW1, ATP5PD, ATRX, DNPEP, BAG4, ASH2L, ATXN2, AQR, ASS1, ATP6V1C1, ASNS, ARSA, AADAC, ARID3A, ACTR2, ATG7, ARGLU1, ACAP2, ATP5PO, ATRN, AHCTF1, AS3MT, ATP1B1, BSG, ATP5F1D, ACLY, DARS1, ACTR3, API5, ATP5ME, ATP6V1B2, ACTR1A, BAIAP2, ATL1, ASPH, ARMC1, ATP2B4, BAG2

Column: ao5c10968_si_001.pdf-4-BCAS2
Genes (67): BCLAF1, CANX, CAPN11, BUB3, BASP1, BIN1, B3GLCT, BCCIP, CDH17, CDH1, BST1, CHERP, CDH11, CASK, CAMK1, CTBP1, BRIX1, MYG1, CAPN2, C12orf57, B4GALT1, CDH3, CADPS, BID, CDH13, CDH5, CNN3, BPIFB2, CAB39, BPHL, BTD, CLEC3B, BLVRA, BPGM, CDH2, CAPN1, CALR, BKGD, BABAM1, BAG3, CHLSN, BABAM2, CPPED1, C9orf78, CAST, CAMK2D, BRD2, BRD4, CSK, CHP1, CALB1, CNPY2, BCHE, BHMT2, B2M, BCAT1, CALD1, CACYBP, CNN1, CDH6, BICD2, BCL2L15, CNPY3, CLIP1, CALM1, BLMH, BAG1

Column: ao5c10968_si_001.pdf-5-CLIP2
Genes (69): CDC73, CD44, CAPG, COMP, CD276, CD109, CAPZA1, CRABP1, CPD, CRABP2, CASP7, CTNNBL1, CROT, CTSH, CPN1, CPXM1, CTNND1, CD93, CCAR1, CSNK2B, CA13, CPT1A, CSNK2A1, CTSB, CDV3, CPB2, CPS1, CADM1, CASP3, CD99, CA9, CNOT9, CTSS, CKS1B, CASP6, CDC37, CSNK2A2, CASP8, CAT, CTSA, CAPRIN1, CBR3, CTCF, CTSZ, CA8, CASP9, CNOT1, CTNNA1, CTNNB1, CTSV, CPQ, CMBL, CRTAP, CD2AP, CDC5L, CTSK, CPM, CPT2, CTSD, CTSC, CAPZB, CETN2, CRAT, CDC42BPB, CDC42, CA2, CNBP, CAPZA2, CASP1

Column: ao5c10968_si_001.pdf-6-CNTRL
Genes (70): COTL1, CERCAM, CCDC50, CHMP7, CHMP5, CS, CLTC, CLNS1A, COPA, CP, CLDN1, CNDP2, CLUH, CPSF7, C6orf58, CCDC12, CHMP2A, CROCC, CCDC25, CBX1, CBX5, CLIC3, CENPF, CGNL1, CLINT1, CCT8, COQ8A, CLTB, CHMP4B, COPG1, CTBS, CHD4, CHD5, F13A1, TRIR, CSE1L, COPE, CLIC2, COQ9, CHM, CFAP210, CFL2, CSTF3, CCDC43, CLTA, COPB1, COPB2, CCT7, COPG2, CLTCL1, CCT5, CHODL, F12, CCT3, CLIC4, CHMP6, CHTOP, CSTF2, CCT2, CENPE, CBLIF, F2, CENPA, CCT6A, CPSF6, CCT4, CBX3, COPZ1, CHID1, CEP170

Column: ao5c10968_si_001.pdf-7-CCDC58
Genes (70): COMMD10, CRMP1, CCS, C8G, COMMD1, COL2A1, COLEC12, COL5A2, CELF1, GAK, CBFB, CRKL, COLEC10, CTTN, COL11A1, COPS5, CUBN, CCDC9, COPS8, CUL4B, CTHRC1, CKB, CRYL1, C5, CNTN2, CRK, CAP1, CDK1, CHCHD6, CWC27, COPS3, COL14A1, CCDC6, COL4A1, CELF2, CORO7, CPNE1, COL6A1, COL12A1, CSDE1, C4A, COL6A3, COL6A2, COL4A5, CORO1B, CHCHD3, COLGALT1, CUX1, CFH, COMMD7, COL4A2, CTPS1, COL3A1, COL5A1, C1QBP, COX17, COPS2, CAND1, CRYZ, CPNE3, COL1A2, COL1A1, CFD, CAP2, CWF19L1, CDK6, C3, CPOX, CORO1C, COPS4

Column: ao5c10968_si_001.pdf-8-LOC107049631
Genes (69): DNASE2B, CLASP2, DDX42, POR, DDX17, DCPS, DHX15, DCUN1D1, CYFIP1, DDX3X, CSAD, COX5A, DCUN1D4, CSTB, COX5B, DAB2, DSC1, CSRP1, DES, DRG1, CYP2C18, DSP, DAZAP1, CBS, CYTL1, DCN, DAO, DEK, DDB1, CHORDC1, DDX5, CYCS, CKAP5, DDX1, COX4I1, DSG2, CIAPIN1, CKAP4, CYB5A, DOHH, DENR, CRIP2, DHRS11, CYB5B, CARS1, CYTH3, DSTN, CST3, DTYMK, CTH, DDX46, DDRGK1, CYGB, COA7, MT-CO2, DDTL, DAP, DHRS7, CSRP2, CSTA, DUT, CYB5R1, DDX6, DHRS4, CRLF3, CMPK1, CRELD2, DDX19B, COX7A2

Column: ao5c10968_si_001.pdf-9-DRG2
Genes (68): DPP4, DDAH1, POLA2, DLD, DBT, DDX21, DDI2, DBN1, DPYSL2, DMGDH, DYNC1H1, DYNC1LI2, POLDIP3, DLAT, DYNC1I2, DIABLO, DMD, TOP1, DPP7, DNAJB11, DPYD, DPP9, POLDIP2, DLGAP4, DBI, DKC1, DCTN2, DYNLT1, DPYSL3, DIS3, DLG1, DNM1, DIS3L2, DPY30, EEA1, DHFR, DNAJC8, DHX30, DKK3, DPH5, DCLK1, DCXR, DNM1L, DNAJC1, DNAJA2, POLE3, DNAJB1, DHODH, EBNA1BP2, DNAJC10, DCTN3, DCX, DNAAF10, DDOST, DYNC1LI1, ECPAS, DCTN4, DNAJC9, DHDH, DNAJC3, DCTN1, DYNLRB1, DNAJC7, DBNL, DVL2, DAG1, DST, DLST

Column: ao5c10968_si_001.pdf-10-ENTPD5
Genes (69): ETFA, EIF2S2, EIF1AX, ESD, ENPP6, EPS15, EGFLAM, EEF1A1, ETFDH, EDC3, EIF2S3, EIF2S1, ERP44, EOGT, ECI2, EIF1AD, ENO1, ERH, EPB41L3, EPHB3, EFHD2, ELAVL1, ERI3, ECI1, EFHD1, ENPP4, EHD3, ENPP3, EPS15L1, ERAP1, ENG, EDC4, ERC1, EEF1D, EPN3, EPS8, EVPL, ECHDC1, ENSA, EML4, ENOPH1, EIF1, EDF1, EEF2, EPCAM, ERP29, ENPP2, ELAVL4, EPB41L2, ERLEC1, ERO1A, ERO1B, ERGIC2, EHMT1, EPB41, ECE1, EPHA4, EVL, EMILIN3, ECHDC2, EPN2, ETNK1, ENAH, ECH1, ECHDC3, EPHX2, EFTUD2, EEF1B2, EPB41L1

Column: ao5c10968_si_001.pdf-11-EIF2A
Genes (70): FAM120C, EIF5A, EIF3A, EIF3K, FDPS, TOGARAM1, FAM3C, EIF5A2, FAM114A2, CYRIB, EIF3M, FABP3, EIF3F, EIF4EBP1, FABP5, EZR, MINDY3, EIF4G1, FAM185A, EIF4E, EIF3E, EIF4A3, ARB2A, EXOSC1, RIPOR1, NIBAN2, FADD, EIF3J, XPO1, EIF2B2, FAT4, NIBAN1, TIMCC, FAF1, EIF6, EIF2B5, EIF5B, FAM20B, EIF3H, RAMAC, FUBP1, EIF3I, ETF1, EXOSC2, EIF2B3, EIF4A2, FAM114A1, PSME3IP1, EIF4G2, XPO5, EIF4G3, EIF3B, FASN, FBXO44, FAM107B, WASHC2C, FNTA, FABP2, FSCN1, EIF4H, FUBP3, EIF5, FABP7, EIF3G, EXOSC7, EIF3D, ESYT1, ESYT2, EIF3L, EIF4B

Column: ao5c10968_si_001.pdf-12-LOC769704
Genes (68): FXR1, GFM1, FKBP7, FAHD1, FKBP4, FIS1, FEN1, FTSJ3, FETUB, FKBP1A, FLNA, GLB1, FBLN2, FERMT2, FSTL1, FBP1, FMR1, GNB1, FAH, FBN1, FKBP14, FLOT2, GNB4, GNAI3, G3BP2, GNAI2, FLNC, G3BP1, FTH1, FN3KRP, FN3K, GNG7, FGB, GNA11, GALC, FECH, LGALS2, FN1, FKBP10, FKBP3, FLAD1, FGG, FAU, LGALS3, FUS, FRRS1, FLNB, LGALS8, GRSF1, FH, GNAQ, FKBP11, GABPA, GSPT2, FARP1, GABPB1, FNBP1L, FBN3, FKBP9, BBOX1, GLA, FKBP8, LGALSL, GPS1, FBLN1, FAHD2A, FGA, GALNS

Column: ao5c10968_si_001.pdf-13-GGH
Genes (64): GNS, GIPC1, GSTO2, GRHPR, GNPDA1, GLRX5, GLRX3, GPX1, GTF2A1, CTSA, GMDS, GPX4, GGPS1, GMFB, GSTA3, GCSH, GPLD1, GK2, GMPPA, GOT2, GLUD2, GUSB, GGCT, GPI, GBA2, GMPPB, GSR, GATM, GOT1, QPCT, GLRX, GLUL, GSTA2, GC, GFPT1, GANC, GEMIN2, GSS, GCLC, ENPEP, EPRS1, GTF2F2, GPD1L, GAPDH, GXYLT1, GDI1, GATAD2B, GTF2B, GATD3, GRIK4, GSTZ1, GSK3A, GSTM2, GEMIN6, GNMT, GLO1, GSN, GNPDA2, GYG1, GID8, GPHN, GSTA4, GSTK1, GCLM

Column: ao5c10968_si_001.pdf-14-GPC1
Genes (59): GAP43, HSPA5, HSPB1, HEG1, HP1BP3, GOLGA4, HSBP1, GLG1, HSPH1, HBA1, H2AZ1, GUK1, HSPA4, H3-3A, HSPA2, H1-10, HSPE1, HDDC3, GRB2, GOLGA2, GMPR2, HSPD1, GORASP1, GOSR2, HPGDS, GPC4, GGA1, HSPA9, HSP90B1, HEPH, GRIPAP1, GPC2, GM2A, HSPG2, GIGYF2, GMPS, HSPA8, HBZ, HSPA4L, GTPBP1, GOLGB1, HSPA14, GAMT, HNRNPAB, HBE1, JPT1, HSP90AB1, HMOX2, HDGFL2, HGS, HMOX1, GOLPH3, HDGFL3, GORASP2, HDGF, GUCA2B, GRPEL1, HEBP1, HDHD2

Column: ao5c10968_si_001.pdf-15-HNRNPA0
Genes (64): HNRNPU, HSD17B10, HEXB, HMGB1, HDAC2, HSD17B4, HOMER3, HMGB3, HAGH, HNRNPH3, IFI30, IDS, HADHB, HABP2, HMGN4, HMGN1, HNRNPA1, HNMT, HMGA1, HYKK, HNRNPK, HNRNPDL, IPO9, HADH, ILKAP, HNRNPR, HNRNPLL, HMBS, HNRNPH1, HADHA, IGSF3, HDAC1, HTATSF1, HSDL2, HNRNPA3, HNRNPA2B1, HPRT1, HINT2, HMGA2, HOOK3, IPO7, IGBP1, HNRNPD, ICOSLG, HTRA2, IMMT, HPF1, HNRNPUL1, IGLL1, HIP1, HGD, HARS1, HMGB2, HEXA, HYOU1, HNRNPM, HAPLN3, HK2, HYI, HDLBP, HAPLN1, HYPK, HK1, IPO5

Column: ao5c10968_si_001.pdf-16-PPA1
Genes (70): ITSN1, IAH1, IARS2, KPNB1, IRF6, IWS1, INPP1, IST1, ITGB3, ISCA2, ITPA, IMPA2, ISYNA1, IYD, IGF2R, KRT40, IQGAP2, KRT18, KRT13, IL6ST, KRT5, IARS1, IDI2, ITGA4, IDE, ITGA9, KLHDC4, IDH3A, IMPDH2, KPNA2, IGF1R, KLHL41, IL1RAP, KRT9, ITIH3, KRT7, IQGAP1, IVD, IMPA1, IDH1, ITGAV, ITGA1, PPA2, IREB2, POGLUT3, ILF3, IFI6, KRT8, IGF2BP1, IFI35, JUP, IGF2BP3, KPNA4, IDH2, KRT17, KPNA3, KRT24, ITGB1, KRT14, INTS3, IGFBP7, ITIH2, ISOC1, ILF2, ISY1, KALRN, ISCU, IGFBP2, ILK, POGLUT2

Column: ao5c10968_si_001.pdf-17-KHSRP
Genes (71): LSAMP, LAMA4, KTN1, LGMN, KRAS, LRP1, LMAN1L, LMNB1, LAMB4, LMNA, KIF26B, LAD1, KIF5B, LZTS3, LCAT, LRRC59, LMOD1, LACTB, LARP4B, LONP1, LRP2, LUZP1, LIN7A, KIF15, LIN7C, LZIC, LASP1, LECT2, KIAA1217, LRRN4, LBH, LANCL2, LARP1, LAMB2, LAMTOR2, KIF16B, LAMA2, LAP3, LMAN2, LAMC1, KNG1, LMNB2, LNPEP, LARS1, LTBP1, LAMTOR1, LRPPRC, LAMA5, LARP4, LSS, LDHB, LBR, KIF7, LRRC15, LANCL1, LMO7, LCMT1, LETM1, LAMTOR5, LPP, LZTFL1, LTA4H, LIMA1, LRRC40, LRRC4C, LARP7, KIAA1671, LAMTOR3, LDHA, LRPAP1, KIF13B

Column: ao5c10968_si_001.pdf-18-LRRFIP1
Genes (66): ME3, MCAT, LAMP2, MTDH, MPI, MIF, LCP1, MCAM, LUM, LPCAT2, MPST, MDH2, LRRFIP2, MAN2B2, MACO1, LYPLAL1, LUC7L, LOXL3, ME1, LYPLA1, LUC7L2, LSM4, MAN1A1, LYVE1, MLEC, MELTF, MAP7D3, MST1, LAMP1, MED21, MACROH2A2, MESD, MAGOH, MXRA8, LSM12, LYG2, LSM6, MANBA, OGA, LYZ, MATR3, LSM14A, MAMDC4, MGAM, MMP2, MED4, MKI67, METAP2, MTA2, LYN, MAN2A1, MARCKSL1, MVP, LUC7L3, LSM8, LYPLA2, MDH1, KDM3B, MRC2, MAGI1, METAP1, MANF, MEMO1, LSM1, LY86, KARS1

Column: ao5c10968_si_001.pdf-19-MBD3
Genes (70): MCMBP, MLLT1, MAP4, MTTP, MAP1B, MRPL12, MMRN2, MRM1, METTL3, MCM6, MCM3, MCM2, MECR, MIA2, MRPS27, MOB4, MRPL1, MAPK9, MINPP1, MRPL48, MFGE8, MICALL1, MAP2, MTAP, MIA3, MAP1LC3A, MAPK14, MRPL40, MAP1S, MRRF, MRI1, MBNL1, MAP2K4, MRPL15, MVD, MAP2K5, MGME1, MAP2K1, MRPL55, MMUT, MICU2, MGLL, MRPS9, MOGAT1, MAVS, MAD2L1, TUFM, MSN, MOV10, MACF1, KGD4, MRPS23, MRTO4, MVB12B, MRPL46, MRE11, MAP1LC3B, MRAS, MFAP1, MCCC2, MCM4, MDK, MTHFD1, MAPRE2, MOSPD2, MZT2B, MAPK3, MSI2, MRPL39, MAPRE1

Column: ao5c10968_si_001.pdf-20-MSH2
Genes (69): MYL1, NRDC, NAA25, MYO5A, MYL6, NEO1, NDUFS5, NCKAP1, NDUFA10, MYH9, MYH11, NDUFS3, NDUFA2, MYCBP, MTMR9, NCAM1, NDUFS1, MYL3, NACA, NELFE, SGSH, NECAP1, MYO9A, NSF, ASAH1, NTAN1, MTPN, NAXD, NELFCD, NAE1, MYLK2, MYL9, NDUFS8, MARCKS, MYBBP1A, MYEF2, MTM1, MYL4, NDUFA5, NDUFA6, NEDD8, MYH10, NCKIPSD, MPRIP, NDRG1, NAGLU, NEDD4L, MYLK, MYL12A, MYOF, NELL2, NDUFA13, NDUFAB1, NDUFA9, MYO18A, NAA15, NANS, NDUFS4, NDUFB10, NENF, NDUFS2, NADK2, NDUFV2, NDUFS6, NCK1, MYDGF, NMT2, NGFR, NMT1

Column: ao5c10968_si_001.pdf-21-NEU2
Genes (70): NUP43, NME3, NXT2, NOS3, NPM1, NCBP1, NOP16, NUP37, NUCKS1, NHLRC2, NMRAL1, NRP1, NEFM, NRP2, NOP14, NASP, NIPSNAP2, NIP7, NIPSNAP1, NPC2, NUCLEOLIN, NUP50, NUCB2, NEXN, NUMA1, NCAPD2, NPM3, NME2, NOLC1, NR2C2AP, NUP153, NOP2, NUP188, NCALD, NHP2, NEFL, NPLOC4, NUP107, NUP133, NFU1, NFKBIB, NAF1, NAPA, NIPSNAP3A, NSFL1C, NID1, NHLRC3, NLN, NIT2, NUDC, NUTF2, NPC1, NOP58, NR3C1, NOTCH2, NOVA1, NRXN1, NIF3L1, NUP205, NID2, NINL, NUP214, NAPRT, NUP62, NNT, NEK9, NXF1, NCSTN, NONO, NFYC

Column: ao5c10968_si_001.pdf-22-NUP93
Genes (64): PDZD11, NUDT3, PDS5B, OSBPL8, ORM1, PIN4, PBXIP1, PARVA, OLA1, OAT, PARVB, TF, OLFM1, OGN, NUDCD3, OTUB1, OLFML3, PAK2, PGLYRP2, PAF1, PDLIM5, NUDCD1, NUP98, OTUD5, PARK7, NUDT2, NUDT5, PEPD, PAK1IP1, PMPCA, OSTF1, OSBPL11, PDLIM1, PXN, NUDT14, PDLIM7, NUDT9, NUDT13, PRCC, OGT, PCF11, PDAP1, PDLIM3, PALM, PSIP1, PALM2AKAP2, PDZD2, NUDT1, PSPC1, NAP1L4, NUDT21, PMPCB, PPT1, NUDT16L1, OARD1, PEF1, NXN, OGDH, NAP1L1, OXSR1, OSBPL1A, PTX3, PON1, OTC

Column: ao5c10968_si_001.pdf-23-PPIA
Genes (70): PPCS, PPIE, PIP4K2A, PRXL2A, PIP4K2B, PGM1, PGM5, PLA2G4A, PHF5A, PCK2, PLB1, PGAM1, PREX1, PLBD2, PLAA, PLBD1, PPIH, PMM2, PGP, PEBP1, PRDX6, PPIL1, PMVK, PRDX4, PECR, PPL, PDE3A, PLIN3, PES1, PGK2, PHPT1, PGAM5, PXDN, PLA2R1, PDE6D, PLCD1, PLCB1, PGM2, PLA2G15, PAH, PLCH1, PFKP, PRDX1, PLIN2, PCNP, PAG1, PPWD1, PITPNB, PPIL3, PITPNA, FARSB, PLIN4, PCM1, PICALM, FARSA, PPIC, PPIB, PGM3, PDCL3, PRDX3, PPID, POSTN, PPIF, PLCG1, PIP5K1A, PCNT, PLTP, PRPS1L1, PFKL, PGD

Column: ao5c10968_si_001.pdf-24-PRPS2
Genes (68): PRPSAP1, PGRMC1, PLS3, PLRG1, PAWR, PIPOX, PLVAP, GART, KCTD12, PLOD2, PAFAH1B1, PFDN2, PYGB, PFN2, PLEKHA5, PTER, PBDC1, PRPF19, POU2F1, PITRM1, PABPN1L, PAFAH1B2, PNPT1, PABPC1, PRPF38A, PCYOX1L, PAIP1, PAICS, PCOLCE2, PLOD1, PLEK, PFDN6, PDCD5, PRPSAP2, PCNA, PNN, PDCD10, PRELP, PHB1, PSAT1, PFDN5, PA2G4, PLXNB2, PUF60, PLG, PFDN4, PDGFRB, PAPOLB, PDGFRA, PARP1, CAVIN1, PFDN1, PHB2, PPFIBP1, PAOX, PITHD1, PCYOX1, PRPF8, PHYH, PCBP2, PLXNA1, PTBP1, PDCD6IP, PBRM1, PRP4K, PAIP2B, PRRC1, GALNT7

Column: ao5c10968_si_001.pdf-25-PRRC2C
Genes (71): PSMA6, PSMA5, P3H4, PDIA3, PDIA6, PSMG3, PSMA7, PSMD6, PKN2, PTGFRN, PSMC1, PRMT3, PSMG2, PSMA1, PSMB2, P4HA1, CAVIN3, POGLUT1, PSMD14, PSMD9, PSAP, PSMB3, PSMD5, PSMD12, PRKAR1A, PACSIN2, PSMG1, PTGR2, PSMC5, PRCP, PSMD2, PTGDS, PSMA3, PSMD1, PPP1CB, P4HA2, PPP1CA, PSMD7, POFUT2, PRKAR2A, PSMF1, POFUT1, PSMA4, P4HB, PSMD4, PLPBP, PDIA4, PSMC2, P3H1, PSMB5, PSMB1, PDIA5, PTGR1, PSME3, PSMB7, PSMB4, PSMC3, PPP1R12A, PSMC6, PRSS3, PRKACB, PSMD3, PTGES3, PTGS1, P3H3, PSMD11, PREP, PSMA2, PACSIN3, PTGES3L, PSMD13

Column: ao5c10968_si_001.pdf-26-PPP1R12B
Genes (67): PCDH18, PCBD1, PPME1, RAB1B, PPP4R3A, RAB15, PPM1G, PTPN11, RAB27A, PPP3CA, PPM1B, RABGGTB, PTPRS, RABL6, PTPN1, PTPRF, QNG1, PC, PUS7, PPFIA1, PCDH1, PKLR, PPP4R2, QPRT, PPP2CB, PRUNE1, PPP2R2A, RAB11FIP1, PURA, PYM1, RAB2A, PDHX, PTPA, PWP1, PPM1F, QDPR, PROS1, PTK7, RAB11FIP5, PPP1R8, RAB14, PPP6C, PDHB, PDXK, PRPF40A, RABIF, R3HCC1, RAB11B, PDHA2, PROZ, PPP1R7, RAB18, RAB21, PTPN12, PCDHGC3, PPP2CA, PPP6R3, PTPRG, PTMA, PCMT1, RAB10, RILPL1, PPP3R1, QTRT2, QSOX1, QKI, PTK2

Column: ao5c10968_si_001.pdf-27-RAB31
Genes (71): RBMXL1, RCC1, ARHGDIA, RRM2, ROCK1, ARHGDIB, RGS10, RPN1, RRAS, RAB34, RBP5, RAD23A, RBKS, RANBP3, RABEP1, RCC2, RNH1, REPS1, RAI14, RANBP1, RAB6A, RAB5B, RANGAP1, RAC1, ROCK2, RACK1, REEP5, RAB8A, RIPK1, RMDN1, RNASEH2B, RGN, RCN2, RNASET2, RRM1, RAB4A, RPA2, RBBP5, RAD23B, RHOA, RAPH1, RAP1B, RALB, RTN4, RAE1, RPA1, RELN, ARHGAP36, RSU1, RCN1, RABEPK, RAP2C, RPRD1B, RBP4, RFC1, RTN1, RAB5A, RIF1, ARHGAP1, RRAGD, ARHGAP17, RAN, RBBP4, RIDA, RAP1GDS1, RDX, RBBP6, RAB7A, RAB5C, RECK, RPA3

Column: ao5c10968_si_001.pdf-28-RPN2
Genes (72): RPL6, RPLP1, RPL5, RPS15A, RTCB, RPL14, RPL3, RPL17, RPSA2, RPS4Y1, RBM3, RPL18A, RPL7, RPL30, RPS2, RRBP1, RIC8A, RPL24, RRP1B, RBFOX1, RPLP2, RPS27, RPS3, RPS13, RPL13, RPS14, RPL35A, RPL36, RPL8, RPL12, RPS17, RPS8, RPS7, RPL35, RPL10A, RPS27A, RPS12, RPS28, RPS6KA3, RPL22, RPS23, RPL27, RPL37A, RPL23A, RPS3A, RPL11, RPEL1, RPIA, RPS21, RTCA, RPS25, RPL26L1, RPS24, RPL9, RIOX1, RBFOX2, RPL4, RPS26, RPLP0, RPL38, RSL1D1, RPS15, RPL23, RPS6KA5, RPS16, RPS10, RRS1, RPL7A, RPL10L, RPL31, RPS6, RPS20

Column: ao5c10968_si_001.pdf-29-RBM12
Genes (68): RNMT, SEPTIN7, ROBO1, SELENBP1, RBM17, SEC24D, SAR1A, SAP30BP, POLR2E, SARNP, S100A12, SCRN2, SEPTIN9, SEC13, RBPMS, RBM25, RBM8A, SEPTIN2, S100A11, S100A10, SAR1B, SEC24C, SEPTIN11, SLTM, SCIN, RBM12B, RBM14, SEC23A, RTRAF, SPR, SEC24A, SCFD1, SEC23IP, SEPHS1, SCARB1, SELENOM, SPP2, SEC31A, SAFB, RBMS3, SRSF1, SKP1, SELENOW, RBM6, SCCPDH, RBM23, ROBO2, POLR2H, RBM26, SEC22B, SEC23B, SLMAP, POLR2D, SEPTIN6, SCRN3, RBPMS2, RNPS1, RBM27, SEPTIN8, RUVBL1, SPARC, S100A13, S100A6, SRRM1, SEC16A, POLR2I, SELENOF, SCRN1

Column: ao5c10968_si_001.pdf-30-SRSF11
Genes (67): SNRPE, SNRPD2, SRP54, SSBP1, SHROOM3, SLITRK6, SNRPD1, SERPINB5, SRP19, SERPINI1, SCOC, SSR1, SSB, STK4, SERBP1, SUGT1, STK26, SH3GLB1, SERPINH1, SERPINC1, STAT3, NHERF2, SPINT1, NHERF1, SIL1, STRAP, SRP14, SNRPB2, SGTB, SERPIND1, SRSF2, SARS2, STAM2, SET, SNRPF, SERPINF2, SHC1, SNRPD3, STAT5A, SRSF3, SRP72, SERPING1, SARS1, STAT1, SERPINF1, SRSF10, SERPINB1, SGTA, SCPEP1, SNRPA1, SH3BGRL, SERPINB6, SERPINA10, SETD6, SH3BGRL3, SHMT1, SRSF6, SH3KBP1, MTREX, SPINK5, SAP18, SPINK7, SIN3A, SRSF5, SH3GL1, SRSF7, STAM

Column: ao5c10968_si_001.pdf-31-SNRPGP15
Genes (69): SPAG9, SLC38A10, SF3B5, SRI, SNU13, SUMO2, SF3B3, SYNE3, SUPT5H, SNRPN, SLC25A6, SLK, STAB1, SPTBN5, STOML2, SF3A2, STRA6, SORBS1, STUB1, SLC25A1, SREK1, SLC12A2, SNX9, SF3B1, SMS, SLC4A1, SNX32, SPATS2, SLC40A1, SPTBN1, SF3A1, SNX2, SND1, SNX27, SART3, SUMO1, SNX12, SFN, SNF8, SPEN, SF3A3, SRPK1, SNRNP200, SMTN, SPON1, SNX1, SPECC1L, STAU1, SNX5, SLC8A3, SNRNP27, SOAT1, SON, SUMO3, SF3B4, SMPDL3A, SRM, SNW1, STOM, SNX3, STMN1, SRPK2, STAU2, SPTAN1, SCP2, SYNE2, SLC27A2, SFPQ, SMYD5

Column: ao5c10968_si_001.pdf-32-STIP1
Genes (67): TPMT, SCO1, SUMF1, STXBP3, TSPAN3, TAX1BP3, SDF2L1, STRN3, SYNCRIP, TCP1, SULT1C3, TMF1, TES, SNAP23, SVIL, SMARCA2, SMC3, TNS1, STX12, TATDN1, SOD3, TEAD3, SULT1B1, SMC4, SUCLG2, SUCLA2, TOM1L2, STX10, SDF4, TBC1D15, SMARCC2, STIM1, TXN2, TARDBP, SYNM, TXLNA, SURF1, SUB1, THOP1, TOM1, TLN2, SSRP1, SOD2, TNC, SUMF2, SZRD1, CNOT12, SULT1E1, TXN, SQOR, SMARCC1, SOD1, SMARCE1, STX2, TAL1, TATDN3, STX7, SURF6, SDCBP, TEAD1, SMNDC1, SWAP70, SVEP1, SUGP1, TLN1, SYNPO2, SDHA

Column: ao5c10968_si_001.pdf-33-TXNDC12
Genes (70): TGFBI, TRIP11, TMPO, TTR, THUMPD1, TFRC, THOC2, TOP2B, TIMM10, TIPRL, TIMM8A, TMSB4X, TF, TFAM, TMCO1, TIAL1, TOP2A, TIMM9, TOLLIP, TFAP2A, TXNRD3, TRA2A, TST, THBS4, TXNL1, TCEA2, TRAP1, TJP1, TOMM22, TP53RK, TRAPPC6A, TXNRD1, TPRKB, TXNDC9, TAGLN, THBS1, TXNDC17, TXNDC5, TXNRD2, TALDO1, FASTKD4, TMX3, TRA2B, TMSB15B, ELOC, GFUS, TKT, THYN1, TCERG1, TACC3, TIA1, TRAPPC2, TSNAX, TRAPPC3, TOMM70, TARS1, TSN, TPR, THRAP3, TCN2, TANGO2, TAGLN2, TARS3, TIMM13, TAGLN3, TFCP2, THUMPD3, TCEA1, TJP2, TGFBR3

Column: ao5c10968_si_001.pdf-34-LOC112531842
Genes (69): THG1L, TUBB, TRMT61A, UBE2A, TPD52L2, TMOD3, TPP2, UQCRC1, TRIM28, UBE2H, TNFRSF10B, YWHAH, YWHAB, TP53BP1, EIPR1, TPM4, UQCRC2, TRMT6, UBQLN4, TUBB2B, UBAP2, UCHL5, TKFC, UCHL3, TWF2, TRNT1, TSG101, TMLHE, UQCRB, YWHAG, TP53BP2, U2SURP, TBCA, TPM2, TPP1, WARS1, TCOF1, TTLL12, TTL, YWHAQ, TDP1, UBE2I, TPM3, TBCC, TMOD1, TPD52, UBQLN1, TWF1, UCHL1, TFG, TSR1, UBE2D2, TNFRSF14, TUBB6, TUBA1A, UQCRFS1, TUBB4B, UBE2D3, TPPP3, TPI1, TNNC2, TPT1, YWHAE, TINAGL1, UBAP2L, YARS1, TPM1, YWHAZ, TUBB1

Column: ao5c10968_si_001.pdf-35-UBE2K
Genes (58): UBE2N, VLDLR, UHRF2, UFM1, VCP, UGGT1, UPK1B, USH1C, UAP1L1, UMPS, UGGT2, USP7, URM1, USP2, UEVLD, VPS36, UBE2V2, VPS25, UFC1, VAT1, UBL7, USP14, VPS4B, UROD, VAPB, VASN, UBTF, UAP1, UBE2R2, UGDH, UBE2O, UPK3A, UGP2, UACA, UBA2, UPF1, UBA3, VPS13C, VCAM1, UNC5C, UBR7, UBE3A, VAPA, UBA6, UNC119B, UTRN, UFD1, USP15, USP5, UBE2V1, UBE2L3, USE1, UBLCP1, USO1, UTP14A, VCAN, USP10, UFL1

Column: ao5c10968_si_001.pdf-36-VAT1L
Genes (59): WDR91, VILL, YBX1, VPS26A, VPS35, WASHC5, YBX3, YKT6, WDR12, XRCC6, VMO1, ZPR1, WDR18, VDAC2, WASF2, ZNF326, WIPI2, ZC3H11A, WBP11, VTA1, VTN, WDR1, WDR44, WDR77, ZYX, WDR37, XPNPEP2, SKIC8, NSD2, ZNF207, WBP2, YOD1, VIM, WASHC4, VWF, VBP1, YME1L1, XRCC5, ZC3H18, ZC3H15, WTAP, XDH, XPNPEP1, VCL, WDR26, VRK1, WASF1, YES1, ZRANB2, WDR4, WDR5B, WDR82, WDR45B, PTGR3, YAP1, WIPF2, YTHDF3, VPS29, ZC3HC1

Column: ao5c10968_si_001.pdf-44-Gene
Genes (29): ATP5F1B, CYGB, GDI1, DCN, EIF5A2, GSTM2, EIF5A, ALDOC, ALB, CALM1, AFP, ENO1, ANXA8L1, EEF1B2, ATOX1, DSTN, APOA1, DBI, EEF2, ACTN1, ANXA5, FKBP1A, EIF4A2, GPI, CALR, ACTC1, EEF1A1, FABP3, ANXA2

Column: ao5c10968_si_001.pdf-45-HSPA5
Genes (29): LSM8, KRT18, MYL9, HBE1, MYL12A, HBA1, KRT24, MSN, HNRNPA3, HSPA2, HMGB1, MDH2, MARCKS, KRT7, HSP90AB1, PPIA, P4HB, NUTF2, PPIB, NME2, MYL6, LYZ, HSPA8, PEBP1, MYL4, HSPB1, HNRNPA2B1, HBZ, PRDX1

Column: ao5c10968_si_001.pdf-46-PDIA3
Genes (30): SOD1, ARHGDIA, YWHAQ, YWHAB, TAGLN, TF, TPT1, RPS21, SERPINH1, RPLP2, TMSB4X, TMSB15B, PDIA4, TPI1, YWHAH, TPM2, TXN, PKLR, YWHAZ, TPM3, TTR, TPM1, YWHAE, SH3BGRL, TAGLN2, RBP4, VIM, RPL5, TPM4, S100A6
